Source: Rummagene, which extracts columns of genes from supplementary tables. Genes are given as human symbols even where the study used another organism, and not in the table's order.

Genes (12): AKT1, ATG5, ATG7, BECN1, CTCF, DNMT1, FOXA1, GAPDH, GBA1, IGF1R, MAP1LC3B, PECAM1
Column: 41419_2022_5150_MOESM1_ESM.docx-4-name
Caption: Exogenous expression of FOXA**1**  Supplemental data

Paper: PMC9381574
